Paper: PMC11809440
Gene lists read by software from the paper's tables and supplementary files (Rummagene). Names were converted to human gene symbols, whatever the organism studied; row order is not kept.

Column: v1.xml-Table_5-Unnamed_0
Genes (11): HLA-A, HLA-B, HLA-C, HLA-DPA1, HLA-DPB1, HLA-DQA1, HLA-DQB1, HLA-DRB1, HLA-DRB3, HLA-DRB4, HLA-DRB5
